Paper: PMC11977695
Source: Rummagene, which extracts columns of genes from supplementary tables. Genes are given as human symbols even where the study used another organism, and not in the table's order.

Column: medi-104-e42050-s007.xlsx-Supplementary_File_7-outcome
Genes (5): MICB, THSD1, L1CAM, ITIH4, SELE
